Gene lists read by software from the paper's tables and supplementary files (Rummagene). Names were converted to human gene symbols, whatever the organism studied; row order is not kept.

Genes (180): AADACL2 ABCA13 ADGRF4 ADIRF AKR1C1 AKR1C2 AKR1C3 ALDH1A3 ANK3 ANKRD35 APOC2 APOC4 AQP3 ATP6V1C2 AWAT1 BTBD16 C19orf33 C1orf116 CAPNS2 CCDC3 CERS3 CHP2 CHST6 COL11A1 COL17A1 COL9A3 CSAG2 CSAG3 CTAG1A CTAG1B CTAG2 CXCL13 CXCL8 CYP26B1 CYP3A5 CYP4B1 CYP4F8 DCD DGAT2 DLX1 DMKN DSC3 DSP DST EGFR ELMOD1 ELOVL3 ENTHD1 EPHA3 EREG EXPH5 EYA1 FDCSP FGF13 FGFR2 FGFR3 FMN2 FOXQ1 FRMD5 FSTL5 GAD1 GAGE1 GAGE12B GAGE12C GAGE12D GAGE12E GAGE12F GAGE12G GAGE12H GAGE12I GAGE12J GAGE2A GAGE2B GAGE2C GAGE2D GAGE2E GAGE4 GAGE5 GAGE6 GAGE7 GAGE8 GATA3 GBP5 GPR87 GRHL3 HEY1 HLA-DQA1 HLA-DQB1 HLA-DRB3 HLA-DRB4 HLA-DRB5 HMGA2 IGF2 IGFL2 IGL IGSF9 IL13RA2 IL37 INS-IGF2 ISG20 JUP KDF1 KLK11 KRT14 KRT15 KRT25 KRT5 KRT6B KRT77 KRTAP19-1 LAD1 LAMB4 LEP LGALS7 MAGEA1 MAGEA10 MAGEA12 MAGEA2 MAGEA2B MAGEA3 MAGEA6 MAGEC1 MAL2 MGP MGST1 MIA MICAL2 MMP1 MPP7 MYOZ2 NEBL NMU PIP PLA1A PPP1R14C PPP2R2C PRAME PTPRF RAPGEFL1 RASGRF1 RGS4 RHBDL2 RNASE2 RORA RSPO1 SAA1 SAA2 SCARA5 SCEL SCGB1D2 SCGB2A2 SCML4 SDC1 SERPINA12 SERPINA3 SERPINB5 SERPINB7 SGPP2 SH3RF2 SHC4 SLAMF7 SULF1 TACSTD2 TF TFPI2 THRSP TKTL1 TMEM154 TMEM79 TNC TP63 TRIM29 TRIM7 WFDC5 WNT4 XAGE1A XAGE1B ZIC1 ZNF749 ZNF750
Column: peerj-01-49-s003.xlsx-Sheet1-gene_symbols
Caption: for our new proposed gene signature of melanoma, as listed in Table 2 and **Table S3**  Metastatic melanoma signatures of 16 original studies  Click here for additional data file

Genes (12): CHP2 COL11A1 CXCL13 CXCL8 EGFR FGFR2 FGFR3 PPP2R2C PTPRF SHC4 TNC WNT4
Column: peerj-01-49-s008.xlsx-Sheet1-Table_s8_Fold_change_values_of_12_signature_genes_between_benign_nevi_normal_skin_and_primary_melanoma
Caption: fold level changes between primary melanoma and normal skin/benign nevi across 5 microarray datasets (**Table S8**)  Fold change values of 12 signature genes between benign nevi/normal skin and primary melanoma  Click here for additional data file

Genes (527): AAMDC ABCB9 ABCF2 ACADS ACOT2 ACSL3 ACVR1 ADA2 ADAM12 ADCY2 ADGRG1 ADGRG6 ADGRL2 ADM ADRB2 ALCAM ALDH1A1 ALDH1A3 ALDH2 AMDHD2 AMIGO2 ANGPT1 ANK3 ANKRD28 ANPEP ANXA1 AP1S1 APH1B APLP1 APOC2 APOD APOL6 ARHGAP6 ARHGEF3 ARL4C ARMCX1 ARMCX2 ASNS ASXL1 ATP1B1 ATP2B1 ATP5ME AVPI1 BAALC BACE1 BAG2 BATF BAX BBS1 BCAN BDNF BEX1 BGN BIK BST2 C1S C2CD2 CACNA1A CADM1 CALD1 CALU CAP2 CAPG CAV1 CBR1 CBR3 CCL18 CCL2 CCL20 CCL4 CCN1 CCN2 CCS CD55 CDC20 CDC42EP1 CDH1 CDH2 CDH3 CEACAM1 CEBPD CELF2 CEMIP CHL1 CHMP1B CHST6 CIRBP CITED1 CITED2 CLEC11A CNOT4 COL10A1 COL13A1 COL16A1 COL1A2 COL4A5 COL5A1 COL5A2 COL6A1 COL6A2 COL6A3 COL9A3 COX7A1 CREB3L2 CREM CRMP1 CRYL1 CSAG2 CSF1 CSGALNACT1 CST2 CST7 CTSF CTSH CTTN CXCL1 CXCL10 DCBLD2 DCN DDAH1 DDB2 DDX3Y DENND4B DEPP1 DEXI DHCR7 DLG1 DLX2 DOK5 DPP4 DSP DST DUSP6 DYNLT1 EEF1A2 EFEMP1 EFHD1 EHBP1 EIF1AY ELSPBP1 ENPP1 EPHA3 ERBB3 ERCC1 ETV4 EVC EZR FADS3 FAR2 FARP2 FASN FCGRT FDX1 FEZ1 FGF13 FKBP1B FN1 FOXD1 FSCN1 FSD1 FSTL1 FXYD3 GALT GAS7 GBP1 GCAT GLDC GLS GMPR GNS GPM6A GPR143 GPRC5A GSTP1 GSTZ1 GULP1 HBEGF HDAC1 HDAC4 HERC5 HEY1 HILPDA HIP1R HLA-DMA HLA-DQB1 HLA-DRA HLA-DRB1 HLA-DRB4 HMGA2 HMGCL HNMT HOXB13 HOXB2 HOXB7 HOXD1 HPS1 HSPA13 HSPA1A HSPG2 ID1 ID2 IDS IFI27 IFI35 IFI44 IFI44L IFI6 IFIH1 IFIT1 IFIT2 IFIT3 IFIT5 IFITM2 IGF1 IGFBP2 IGFBP3 IGFBP5 IGFBP6 IL1B IL1R1 IL1RAP IL24 ILKAP INHBA INSIG1 IRF7 IRF9 ISG15 ISG20 ITGA4 ITGA6 ITGA7 ITGB3 ITGBL1 ITM2A ITPKB ITPR1 ITPR3 KCNN4 KDM5D KLF2 KLF9 KRT18 KYNU LAMA4 LAMC2 LCP2 LDOC1 LIF LIMK2 LMAN1 LOX LOXL1 LPAR6 LPXN LSAMP LUC7L3 LUM LXN MACROD1 MAFB MAFF MAGEA1 MAGEA12 MAGEA3 MAGEA6 MAGEC1 MAN2A2 MAP2K5 MAP3K12 MAP7 MARCHF6 MC1R MCF2L MCFD2 MDFIC MED13L MEIS2 MERTK MET MIA MLPH MLYCD MME MMP11 MPPE1 MRPL44 MSC MT1E MX2 MYD88 MYL5 MYL9 MYOZ2 NAB1 NBL1 NCOA3 NDN NDUFS7 NEDD9 NGFR NMI NNMT NPAS2 NPC1 NRCAM NRN1 NRP1 NSG1 NUP153 NUP205 NUP50 OAS1 OAS2 OAS3 OASL OCA2 OLFM1 OSBPL10 OSBPL3 OTUB1 P4HA1 PCBP4 PCDH7 PCLO PCOLCE2 PDGFC PDIA4 PDLIM4 PDP1 PEG10 PENK PGLS PGRMC1 PGRMC2 PHF11 PHLDA1 PKP4 PLA1A PLA2G15 PLA2G4C PLAAT1 PLAT PLAUR PLEC PLEKHO1 PLOD2 PLPP1 PLPP3 PLSCR3 PLXNB3 PMEPA1 PNMA2 POGZ POMZP3 PPP1R3C PPP1R7 PPP2R3A PRAME PRELP PRKCB PRKCZ PRKD3 PRKDC PRL PRNP PROCR PRRX1 PRSS23 PSMB10 PSMB8 PSMB9 PSMD11 PTGS2 PTPRF PTPRZ1 PTS PXDN PXN PYGB RAB27A RAB31 RAB32 RAB33A RAB38 RAB3A RAPGEF5 RBCK1 RCAN1 RENBP RGCC RGS14 RGS5 RIF1 RIN2 RLN2 RNF128 ROCK2 RPLP2 RPS4Y1 RPS6KA2 RPS9 RRAGA RRAS RSAD2 RTP4 S100A1 S100A2 S100A4 S100B SAMHD1 SCG2 SCHIP1 SDC1 SDC2 SDC4 SECTM1 SELENBP1 SEMA3B SEMA6A SERPINA3 SERPINB2 SERPINE1 SERPINF1 SERPING1 SERPINI1 SHOX2 SIGIRR SLC12A7 SLC16A4 SLC1A5 SLC20A1 SLC23A1 SLC26A2 SLC2A4RG SLC38A2 SLC39A14 SLC39A4 SLC5A4 SLC66A2 SLC67A1 SLC6A15 SLC7A11 SLC7A8 SMTN SMURF2 SNAP25 SNAPC3 SNN SORBS2 SP100 SP110 SPA17 SPINK1 SSX2 SSX4 STARD13 STAT1 STC2 STEAP1 STK17A STK32B STX8 STXBP2 SULF1 TBC1D16 TBX3 TCEA2 TECPR2 TGFBI TGM2 THBS1 THEMIS2 TIMM8B TIMP3 TM4SF1 TMEM47 TMX4 TNC TNFRSF11B TNFRSF12A TNFRSF21 TNNT1 TNPO3 TNS3 TOLLIP TPBG TPD52 TPM1 TPM2 TPM4 TRAPPC4 TREM1 TREX1 TRIM14 TRIM2 TRIM21 TRIM22 TRIM34 TRIM9 TRIO TRPM1 TSPYL5 TST TTC3 TUBB TWIST1 TYR UBA7 UBE2L6 UCHL1 URB2 UROS USP18 VAMP5 VAMP8 VCAN VDR VEGFA VGF VPS13D WARS1 WDR18 WFDC1 WHRN ZEB1 ZFP36
Column: peerj-01-49-s002.xlsx-Sheet1-Hoek_et_al_2004
Caption: between 2000 and 2011 were extracted from the associated publication and is presented in **Table S2**  Melanoma signatures of 16 original studies  Click here for additional data file

Genes (74): ACER1 ACSM3 AGR2 ALOX15B AP1S2 ATAD3A ATAD3B BCL2A1 CA6 CFD CHST11 CIDEA CITED1 CKS2 CLIC4 CSAG2 CYP4F8 DCD ELOVL3 FA2H FCGR1A FGFR2 GABRP GAL GDF15 GPD1 GPR158 GPR19 GREB1 GRIK2 HAO2 HSD3B1 HSPA13 HTR2B IGSF9 ISG15 KCNK7 KDELR3 KHDRBS3 KIF23 KRT15 KRT71 KRT77 KRT79 LY96 LYPD1 MAD2L1 MGST1 NRP2 PBK PHACTR1 PIP PLLP PLP1 PLPP5 RAD51AP1 RORA SCG2 SCGB1D2 SCGB2A2 SERPINB5 SH3GL3 SHC4 SORT1 SPP1 STARD3NL SULF1 TDO2 THRSP TMPRSS11E TNC TNXB UPP1 WIF1
Column: peerj-01-49-s002.xlsx-Sheet1-Smith_et_al_2005
Caption: between 2000 and 2011 were extracted from the associated publication and is presented in **Table S2**  Melanoma signatures of 16 original studies  Click here for additional data file

Genes (19): ALOX5 COL3A1 COL6A3 CXCL1 FBLN2 GPD1 HLA-DQB1 HLA-DQB2 HPS1 IGFBP7 IKZF5 KITLG LUM NCOA3 PDGFRA PHIP RBP1 S100A2 TMED10
Column: peerj-01-49-s002.xlsx-Sheet1-Haqq_et_al_2005
Caption: between 2000 and 2011 were extracted from the associated publication and is presented in **Table S2**  Melanoma signatures of 16 original studies  Click here for additional data file

Genes (17): AKT1 BMI1 CDK6 CTNNB1 E2F1 GPNMB LDB2 LIMK1 MAPK1 MCAM NKIRAS2 NRCAM PBX3 PLK2 RAB22A RAB38 STK4
Column: peerj-01-49-s002.xlsx-Sheet1-Okamoto_et_al_2005
Caption: between 2000 and 2011 were extracted from the associated publication and is presented in **Table S2**  Melanoma signatures of 16 original studies  Click here for additional data file

Genes (180): ALDH3A2 ANLN ARF4 ASPM ATAD2 AURKA BIRC5 BUB1 C9orf40 CA5B CCNB1 CCNB2 CCT4 CCT5 CCT7 CD1A CD1C CD1E CDC45 CDC6 CDCA5 CDCA8 CDKN3 CDON CEBPA CENPA CENPF CENPN CEP55 CHEK1 CHORDC1 CKS1B CKS2 CLASP1 CLEC3B CLIC3 CNN3 CREM CRY2 CST3 CST5 CTNNAL1 CTNNBIP1 CXCL14 DCBLD2 DDX18 DHFR DHRS1 DIPK2B DLGAP5 DNAJA1 DONSON DPH3 DPYSL2 DSCC1 DTYMK ECT2 EMX2 ENY2 ERAP2 EXO1 F10 FERMT2 GEMIN6 GINS2 GJC1 GLRX2 GMNN GMPS GPRIN2 H2AZ2 HLA-DQB1 HOXA9 HSPA4 HSPA5 HSPD1 HTRA2 IMMT IPO7 KCTD11 KDELR2 KIAA0930 KIF11 KIF2C KIRREL1 KNSTRN KNTC1 KPNA2 KRTAP19-1 LGALS2 LSP1 LTB MAP4K4 MCM4 MCM6 MELK MRPL30 MRPL32 MRPS10 MRPS16 MRPS17 MRPS5 MSH6 MTERF3 NANS NASP NCAPG2 NCAPH NCBP1 NCOA6 NDC80 NEK2 NME1 NPM1 NSD2 NUDCD1 NUDT4 NUF2 OGG1 OLA1 P2RY14 PAICS PCDH17 PCNA PCP4 PDGFB PHF14 PLOD2 PRC1 PRIM2 PRKN PROM2 PSMC3IP PTTG1 PTTG2 PWP1 RACGAP1 RAD54L RAN RANBP1 RBMX RFC4 RFC5 RHBDL2 RNF125 RPA3 RRM2 SH2D1A SHCBP1 SKA2 SMARCA5 SMC2 SNRPG SPAG5 SPINT2 SRP19 SRSF10 SSR3 STMN2 SUPT7L SURF4 TAF1A TARS1 TCOF1 TIMELESS TK1 TOM1L2 TOP2A TPM4 TRUB2 TXNIP TYMS UBE2T UBFD1 UGGT1 UHRF1 XCL1 XPO1 ZNF367 ZWINT
Column: peerj-01-49-s002.xlsx-Sheet1-Winnipennickx_et_al_2006
Caption: between 2000 and 2011 were extracted from the associated publication and is presented in **Table S2**  Melanoma signatures of 16 original studies  Click here for additional data file

Genes (63): ADAMTS5 ARHGAP15 AXIN2 BCHE BNC2 BTK CD2 CD52 CD53 CD55 CHEK1 CSPG4 CST1 DCT DHFR DUSP5 EFHD1 ELF4 FDFT1 GJB2 GZMK HCLS1 HLA-DQA1 HLA-DRA HLA-DRB1 HLA-DRB4 HNRNPU IGLL1 IL4R ITK JUNB LAPTM5 LTB LYSET LYZ MAPK13 MCM3 MIDEAS MPRIP MYH10 MYO10 NCF4 NEO1 NFKBIZ NLRP1 PARVA PIM2 PLEK PRKCE PYGL RAC2 RGS12 RPRD1A SACK1D SLC16A1 SOD2 SOX8 STK39 SVIL TMSB4X TNFAIP3 TRIM32 UBD
Column: peerj-01-49-s002.xlsx-Sheet1-Mandruzzato_et_al_2006
Caption: between 2000 and 2011 were extracted from the associated publication and is presented in **Table S2**  Melanoma signatures of 16 original studies  Click here for additional data file

Genes (198): ACADM ACSL3 ADK ADSL AKAP13 AKR7A2 AKT1S1 ALDH1A2 ANLN ANO6 APEX1 APLP2 ARID5B ASH2L ATP5MGL ATP6V0B ATP6V0D1 ATRAID BCCIP BCL2L10 BRK1 BTF3 BZW1 CA9 CASP5 CAV1 CBFB CCT5 CD63 CDC5L CDH10 CDH2 CDKN1A CDYL CGA CHCHD1 CHCHD2 CKS1B CLIC4 COX6B1 COX8A CTSB CX3CR1 CXCL12 CYC1 CYP19A1 CYP7B1 DAD1 DCK DSG2 DUSP12 EDN2 EDNRB EIF1B EIF3H EIF5 ELOC EMP1 ENC1 ENO1 EPB41L3 EPS15 EXOC2 FAIM FGG FHL1 FOXO1 FZD1 GABARAP GGH GHITM GIMAP6 GLO1 GNG12 GON7 GRB2 GSTA4 GTF2H2 H3C4 H4C2 H4C3 HIBADH HMMR HSPA8 IDE IDS IFI44L IFITM2 IGFBP1 IL33R ITGAV KIF11 KIFBP KLF10 LAMTOR5 LAPTM4A LFNG LHFPL2 LIPA LRPAP1 LRRC2 LUM MAGEA6 MAL MAPRE1 MDH1 METTL13 MFAP1 MMADHC MMGT1 MMP2 MRPL15 MRPL37 MRPS22 MYB NCOA4 NDUFAB1 NDUFB11 NDUFB3 NHP2 NME2 NPC2 NTF4 OLIG2 PAICS PAPPA PCDH9 PDE5A PFKM PFN1 PLAAT3 PMM1 PMP22 POLR3K PPP1R3C PPP1R8 PPP2CB PPP2R5C PRDX5 PRKAR1A PRKCA PTPRZ1 RAB1A RABAC1 RAN RBM4 RCBTB2 REST RGPD1 RNASE4 RPL10A RPL35A RPS10 RRAGA S100A10 SCD SDCBP SDHD SECISBP2 SELENOP SERPINA3 SET SHB SKP1 SLC25A17 SLC30A6 SMARCA1 SPA17 SPARC SPCS1 SRI STK24 TCEAL9 TCOF1 TGFBR2 TIMM10 TMBIM4 TMEM258 TMEM50B TMEM9B TOB2 TP53I3 TUBA1A TUBA4A TUBB3 TXNRD1 UBE2D2 UBL5 VBP1 VCAN VDAC1 VKORC1 VMA12 WEE1 WNT2 XRCC5 YWHAQ ZNHIT3
Column: peerj-01-49-s002.xlsx-Sheet1-Alonso_et_al_2007
Caption: between 2000 and 2011 were extracted from the associated publication and is presented in **Table S2**  Melanoma signatures of 16 original studies  Click here for additional data file

Genes (292): ABCA12 ABCC3 ABHD2 ABLIM1 ADAM12 ADCY2 AHNAK AKR1B10 AKR1C1 AKR1C2 ALDH2 ALDH3B2 ANK3 ANXA8 AOPEP AP1G1 AQP3 ARAP2 AREG ARHGAP32 ARHGEF4 ASPA ASS1 AURKA BBOX1 BCL11A BCL11B BGN BICD2 BMP7 BTG1 C1orf116 CA12 CA2 CALML3 CALML5 CCL27 CD207 CD24 CDA CDC6 CDH1 CDH3 CDHR1 CDS1 CENPF CFH CHN2 CKMT1B CKS2 CLCA2 CLIC3 CLTB COBL COL17A1 COL4A6 COL7A1 CPA3 CRYBG2 CSAG2 CST6 CSTA CTNNBIP1 CTNND1 CTSG CXADR CXCL14 CYP26B1 DDAH1 DEFB1 DGKA DIO2 DNASE1L3 DPP6 DSC1 DSC2 DSC3 DSG1 DSG3 DSP DST DUOX1 DUSP7 ECHDC2 EFS EGFR EHF ELMO3 ENPP1 ENPP2 EPHB6 EPHX3 EPPK1 EPS8 ESRP2 ETS2 EVPL EXPH5 F2RL1 FAT2 FCER1A FCGBP FERMT1 FGFBP1 FGFR2 FGFR3 FHOD3 FLG FN1 FST FXYD3 FZD10 GABRE GATA3 GINS4 GJA1 GJB3 GNA15 GPI GPR87 GPX2 GRHL2 GSTT1 H2AZ2 HAL HCAR3 HLF HLTF IL1R2 IMPA2 INAVA IRF6 IRX4 ITGB4 ITM2A ITPR3 IVL JAG1 JUP KIF2C KIT KLF4 KLF5 KLK10 KLK11 KLK7 KLK8 KLRF1 KRT1 KRT10 KRT14 KRT15 KRT16 KRT17 KRT19 KRT23 KRT31 KRT5 KRT6A KRT6B LAD1 LAMA3 LAMB3 LAMC2 LGALS7 LGR5 LSR LTB4R LTF LY6D LYPD3 MAF MAGEA12 MAGEA3 MAGEA6 MAL MAP7 MAPK13 MAST4 MATN2 MCOLN3 MERTK MET MID2 MME MMP28 MPZL2 MST1R MT1M MYO6 NAP1L2 NCAM1 NCBP2 NEBL NET1 NFIB NLRX1 NMU NNT NRCAM NTRK2 NUDT9 PAK6 PALMD PAPSS2 PCSK2 PDZK1IP1 PER2 PERP PI3 PKP1 PKP3 PLOD2 PLP2 PLPPR4 PLXNC1 POU2F3 PPL PRDX2 PRELP PRSS3 PRSS8 PTCH1 PTGS1 PTPRZ1 PYCARD QPCT RAB25 RAPGEFL1 RORA RRM2 RUVBL1 S100A14 S100A2 S100A7 S100A8 S100A9 S100P SCEL SCGB2A2 SCHIP1 SCNN1A SCUBE2 SDC1 SERPINB13 SERPINB3 SERPINB4 SERPINB5 SFN SLC16A3 SLC1A4 SLC2A1 SMARCA2 SMC4 SNAP25 SOWAHC SOX15 SPINK5 SPINT2 SPP1 SPRR1A SPRR1B SRD5A1 SSH3 ST14 STAP2 STC1 SULF1 TACC3 TACSTD2 TBC1D1 TFAP2B TFAP2C THBD THBS4 TM4SF1 TMEM45A TP53AIP1 TP63 TPD52L1 TPSAB1 TPSB2 TRIM29 TUBA4A TUFT1 TXNIP TYRP1 UCHL1 VSNL1 WNT5A ZBED2 ZNF185
Column: peerj-01-49-s002.xlsx-Sheet1-Jaeger_et_al_2007
Caption: between 2000 and 2011 were extracted from the associated publication and is presented in **Table S2**  Melanoma signatures of 16 original studies  Click here for additional data file

Genes (14): ARFRP1 CHST4 GTPBP2 HLA-E IDH1 ITPA KCNIP2 MFGE8 MRPS5 MTCH2 NFKBIB PILRA PLXNB2 TXNDC5
Column: peerj-01-49-s002.xlsx-Sheet1-John_et_al_2008
Caption: between 2000 and 2011 were extracted from the associated publication and is presented in **Table S2**  Melanoma signatures of 16 original studies  Click here for additional data file

Genes (63): ACER1 AKT3 AQP3 BCL2A1 BIRC5 BUB1 C19orf33 CARD18 CASZ1 CD24 CDC45 CDK2 CSAG2 CTH DUSP4 DUSP6 ELOVL4 FGFR3 FLG GATA3 GPR19 GYPC HAS3 HEY1 HOXA10 HR IVL JPT2 KIFC1 KLK7 KRT15 KRT16 KRT17 KRT6B LGALS7 LTB4R MAGEA12 MAGEA2 MAGEA3 MAGEA6 MMP14 MMP19 MUC15 PDGFRL PEG10 POU2F3 RAB25 RASGRF1 RGS20 RORA SCEL SFN SLC16A4 SOX5 SPP1 SPRR1A SPRR1B ST7L STAR TMPRSS4 TP63 TRIM51 TYMS
Column: peerj-01-49-s002.xlsx-Sheet1-Riker_et_al_2008
Caption: between 2000 and 2011 were extracted from the associated publication and is presented in **Table S2**  Melanoma signatures of 16 original studies  Click here for additional data file

Genes (188): AADAT ADAMDEC1 AKT2 ANGPT4 ANLN AP1S1 ARC ARHGAP30 ATAD2 AZGP1 BEND4 BRS3 BTG4 BTLA C5orf22 CASP2 CCDC138 CCDC142 CCIN CCL19 CCR7 CD2 CD27 CD3D CD48 CD69 CD7 CD79A CDH2 CDK2 CGREF1 CLEC4G CPB2 CPN1 CRIP1 CRLF2 CSF2RB CXCL1 CXCL13 CYP27B1 CYP51A1 DLG5 DLX1 DNAH14 DNASE1L3 DTX3L EPHX4 ESM1 ETNPPL EXO1 FCAMR FCER1A FCRLB FGFBP2 FKBP10 GABBR1 GAPT GBP2 GJA3 GPR18 GPR85 GPSM3 GZMK HES1 HLA-DOB HLA-DPB1 HSH2D HSPA4L HSPB3 HYCC1 HYDIN ICOS IGLL1 IKZF1 IL2RG IL4R INPP5D IRF1 IRF8 ITGA7 ITGAL ITGB2 JAML JAZF1 KCNE1 LAMA1 LCK LDHAL6B LGI2 LILRA4 LMTK3 LRIT1 LRRTM1 LTB MAP3K12 MAP7D2 MBL2 MCM4 MGAT5B MMP13 MMP8 MOCS3 MOXD1 MSTN MYADM MYCBP2 NEFM NFKBIA NID1 NLRC3 NLRC5 NPY1R NUSAP1 OPHN1 ORC1 OSBPL6 P2RY10 P2RY8 PBK PCED1B PDE4D PEG10 PGK1 PITX3 PLEK PNOC POPDC3 PPP1R16A PRB1 PRKDC PSAT1 PSMB8 PSPH PTGDS PTGER2 PTPN6 PUS7 RASGRP2 RASSF5 RASSF6 RBP5 RESF1 SASH3 SATB1 SCN3A SDHAF4 SEMG2 SIRPG SKA1 SKA3 SKAP1 SLC22A13 SLC45A2 SPC24 SPINK2 SPOCK2 ST6GALNAC3 STRIP2 STT3A TAP1 TARP TEDC2 TLDC2 TLR10 TMT1B TNFRSF10B TNFRSF17 TOMM34 TRAIP TRAT1 TRIM54 TRIP13 TTC9 TXNIP UBASH3A UGT8 UTS2B VAV3 VCAM1 VNN2 WDHD1 WDR76 XKR4 ZAP70 ZC3H11D ZFP36 ZFP57 ZNF385D
Column: peerj-01-49-s002.xlsx-Sheet1-Bogunovic_et_al_2009
Caption: between 2000 and 2011 were extracted from the associated publication and is presented in **Table S2**  Melanoma signatures of 16 original studies  Click here for additional data file

Genes (5): ARPC2 FN1 RGS1 SPP1 WNT2
Column: peerj-01-49-s002.xlsx-Sheet1-Kashani-Sabet_et_al_2009
Caption: between 2000 and 2011 were extracted from the associated publication and is presented in **Table S2**  Melanoma signatures of 16 original studies  Click here for additional data file

Genes (12): DLC1 FABP7 GPX3 GSTM2 HLA-A L1CAM LCP2 NACA PHACTR1 PRAME PTN RPL12
Column: peerj-01-49-s002.xlsx-Sheet1-Koh_et_al_2009
Caption: between 2000 and 2011 were extracted from the associated publication and is presented in **Table S2**  Melanoma signatures of 16 original studies  Click here for additional data file

Genes (89): ABCC2 ACOX2 AKR1C1 AKR1C2 AP1S2 APOBEC3G APOE ASAH1 BCHE C1orf21 CAPN3 CCN1 CHCHD6 CPN1 CRISPLD1 CSRP1 CTNNAL1 CTSH DCT DRC9 EBF2 EDNRB ERRFI1 GALM GBP1 GLIPR1 GNPTAB GPAT4 GPNMB GPR143 GSTP1 HACD1 HIF1A HS3ST3A1 IFT57 IFT81 IGFBP6 INHBA INPP4B JUN KYNU LGALS3 MGLL MIMS2 MITF MLANA MREG NFE2L3 NREP NRP1 NSG1 PEX13 PIR PLAUR PMEL PRKD3 PROS1 PSCA RAB21 RAB27A RAB38 REPS2 RHBDF1 ROPN1 S100A16 S100A4 S100B SDCBP SEC11C SERPINE1 SGCD SLC18B1 SLC45A2 SNCA SORT1 ST3GAL6 ST6GALNAC2 STK17A TGFBI TIMP2 TMC6 TNFRSF14 TSPAN5 TYR TYRP1 UBL3 VCAN WIPI1 ZNF362
Column: peerj-01-49-s002.xlsx-Sheet1-Jeffs_et_al_2009
Caption: between 2000 and 2011 were extracted from the associated publication and is presented in **Table S2**  Melanoma signatures of 16 original studies  Click here for additional data file

Genes (228): AADAC ABHD12B ABHD5 ACAP3 ACP3 ADAMTS5 ADK ADTRP AGA AJUBA AKR1B10 AKTIP ALDH2 ANXA2 ANXA8 ANXA9 APCDD1 AQP3 AQP9 AREG ARG1 ARL4A ASPM ATP6V1D BAX BBOX1 BLM BNC1 BSPRY BUB1B CA2 CCDC3 CCL13 CCL18 CD24 CD36 CD44 CDC42 CDC6 CDCA7 CDH1 CDH13 CELSR1 CENPF CEP55 CERS3 CLCA2 COL10A1 COL11A2 COL13A1 COL17A1 COL4A6 CRABP2 CST6 CSTA CSTB CTSV CXADR CXCL14 DDX11 DEFB1 DEGS1 DGCR6L DHCR24 DHX9 DSC1 DSC3 DSG1 DSG3 DSP DSTN DUOX1 DUSP1 DUSP14 DYNLL1 E2F3 EAPP EFNB2 EGFR EGLN3 ELF5 ELOVL4 EPHA3 EPN3 EREG F11R FABP5 FCER1A FERMT1 FGFR3 FOXQ1 GJA1 GJB2 GJB6 GPR87 HCAR3 HMMR HSD11B1 HSPD1 HTATIP2 ID1 IL18 IL1R2 IL22RA1 IL36G IL36RN IL37 IMPA2 IRX2 IRX4 KLF5 KLK10 KLK11 KLK5 KLK7 KLK8 KNTC1 KRT14 KRT15 KRT16 KRT17 KRT2 KRT23 KRT5 KRT6A KRT6B KRT6C LAD1 LAMA3 LAMB3 LAMC2 LAMP3 LCE2B LDLR LGALS7 LGI3 LRP10 LSS LY6D LY6G6C MAGEA10 MAN1B1 MAP1LC3B MAPK13 MGST1 NDUFS4 NEDD4L NIPSNAP3A NMU NSD2 OPTN OVOL1 PARD6G PCSK2 PERP PHPT1 PIK3C3 PKP3 PNRC1 POU2F1 PPP1R7 PPP6C PRC1 PSMA6 PTPN3 PTPRF RAB2A RAD54B RAD54L RHBDL2 RLBP1 RNH1 RORA RRS1 S100A10 S100A14 S100A2 S100A7 S100A8 S100A9 S100P SAR1B SCEL SCRN2 SDC1 SERPINB13 SERPINB3 SERPINB7 SGPP2 SIRT5 SKP1 SLC22A23 SLC2A1 SLCO2A1 SMARCC2 SMC4 SMPD3 SORL1 SPINK5 SPINT2 SPRR1B SPRR2A SRSF7 SULF1 TACC2 TACSTD2 TALDO1 TFCP2L1 THBD TIMELESS TMC5 TMEM59 TMPRSS4 TP63 TRIM29 TRIM7 TUBA4A TUBB TWNK TXN UCHL3 UHRF1 UNC93A VAMP8 WFDC5 ZNF317 ZNF395 ZNF587
Column: peerj-01-49-s002.xlsx-Sheet1-Scatolini_et_al_2010
Caption: between 2000 and 2011 were extracted from the associated publication and is presented in **Table S2**  Melanoma signatures of 16 original studies  Click here for additional data file

Genes (23): AKAP9 ASNS ASPM BIRC5 CALU CBR3 IFRD1 LSM5 MET NPTX2 PEG10 PEX1 PILRB PRKCA PSPH RPA3 SFRP4 SGCE SKAP2 SLC26A4 TFPI2 TSPAN13 VGF
Column: peerj-01-49-s002.xlsx-Sheet1-Kabbarah_et_al_2010
Caption: between 2000 and 2011 were extracted from the associated publication and is presented in **Table S2**  Melanoma signatures of 16 original studies  Click here for additional data file

Genes (29): ALDH1A3 COL17A1 COL1A1 CSAG2 CTAG2 CXCL8 CYP3A5 DCD EPHA3 FCRLA FGFR2 FGFR3 GBP5 HLA-DQB1 HMGA2 LEP LUM MAGEA1 MAGEA12 MAGEA2 MAGEA3 MAGEA6 MIA PRAME SERPINA3 SHC4 TF TFPI2 TNC
Column: peerj-01-49-s004.xlsx-Sheet1-Unnamed_0
Caption: of the 200-gene signature were reported in both microarray studies and wet-lab experimental studies (**Table S4**)  The genes validated by independent wet-lab experimental studies  Click here for additional data file

Genes (21): AADACL2 CAPNS2 CTAG1A CTAG1B DGAT2 DMKN ELMOD1 EYA1 FDCSP FMN2 FSTL5 IGFL2 IL13RA2 KDF1 KRT77 MAL2 MICAL2 SERPINA12 WNT4 ZIC1 ZNF749
Column: peerj-01-49-s007.xlsx-Sheet1-Unnamed_1
Caption: shows that 39% appear in the top 100 and 34% in bottom 50 (see **Table S7**)  Novel 77 genes with original rank positions and sr values  Click here for additional data file

Genes (23): ABCA13 ADIRF AKR1C3 ANKRD35 ATP6V1C2 AWAT1 BTBD16 C1orf116 COL11A1 ENTHD1 HLA-DQA1 IGL MGP MPP7 PPP1R14C PPP2R2C RNASE2 RSPO1 SAA1 SAA2 SCARA5 SLAMF7 TKTL1
Column: peerj-01-49-s007.xlsx-Sheet1-Unnamed_5
Caption: shows that 39% appear in the top 100 and 34% in bottom 50 (see **Table S7**)  Novel 77 genes with original rank positions and sr values  Click here for additional data file

Genes (19): ADGRF4 CHP2 CYP4B1 EXPH5 FRMD5 GAD1 GRHL3 HLA-DRB3 HLA-DRB5 LAMB4 MAGEA10 MMP1 RGS4 SCML4 SH3RF2 TMEM154 TMEM79 TP63 ZNF750
Column: peerj-01-49-s007.xlsx-Sheet1-Unnamed_9
Caption: shows that 39% appear in the top 100 and 34% in bottom 50 (see **Table S7**)  Novel 77 genes with original rank positions and sr values  Click here for additional data file

Paper: PMC3628745
